Source: Rummagene, which extracts columns of genes from supplementary tables. Genes are given as human symbols even where the study used another organism, and not in the table's order.

Genes (11): BCL2, TGFB1, CDH1, IL6, MTOR, TNF, IL1B, FOS, AKT1, NFE2L2, RELA
Column: ADVS-9999-e78594-s001.docx-6-Trait_Genes

Paper: PMC13723744
